Paper: PMC11539329
Gene lists read by software from the paper's tables and supplementary files (Rummagene). Names were converted to human gene symbols, whatever the organism studied; row order is not kept.

Column: 40104_2024_1109_MOESM2_ESM.xlsx-Table_S1-Table_S1_Summary_of_primer_sequences_used_for_qPCR
Genes (14): ESR1, FGF2, FGF7, FGF9, FGFR1, FGFR2, GAPDH, HOXA10, LIF, LTF, MUC1, PGR, PTGES, PTGS2
